Source: Rummagene, which extracts columns of genes from supplementary tables. Genes are given as human symbols even where the study used another organism, and not in the table's order.

Genes (350): ACBD4, ACSL5, ACTL6A, ACTRT3, ADAMTS4, ADGRE2, ADGRG3, AGAP1, AGBL4, AHCYL2, AKT3, ANKRD29, ANKRD7, ANLN, AP3S2, APBA2, APBB1IP, ASRGL1, ATP5F1B, AURKA, B3GALT2, BAIAP3, BCL11B, BCL3, BMF, C1orf226, C3, C6orf89, C7, CA11, CALM1, CAND2, CARMIL1, CASC3, CATSPER2, CATSPERT, CBX4, CC2D2A, CCDC102A, CCDC142, CCDC152, CCDC186, CCDC9, CCNE2, CD37, CD4, CDC14A, CDC42BPA, CDH4, CDKL2, CDR2L, CEBPA, CENPN, CFAP300, CFAP95, CGREF1, CHN1, CHPF2, CHTF8, CLCN2, CLDN20, CLIP4, CLTB, CMTM2, COX5B, CPQ, CRABP2, CRX, CSF1, CSTPP1, CTF1, CTU2, CXCL12, CYP19A1, CYP27A1, CYP39A1, CYTL1, DDX28, DENND6B, DEPDC7, DGLUCY, DLEC1, DMXL1, DNAH7, DNAJC2, DPEP2, DPM3, DPP10, DYRK1B, E2F6, EBNA1BP2, EDN1, EDNRA, EFCAB7, EGLN3, EIF4G1, EIF5A, ELP3, EN2, ENKUR, ENOSF1, ENPP2, ERICH3, EVI2A, EXOC1, FAM174C, FASTKD3, FAU, FGGY, FHL3, FIS1, FMN1, FMO4, FPR1, FRRS1L, FSHR, FTSJ1, GABRB1, GAPDHS, GAREM1, GBE1, GCC1, GCLC, GGCX, GIPR, GLIS2, GNG4, GPR3, GPR63, GPT2, GRAMD1B, GRAP, GRHPR, GRID1, GRM5, GUK1, HAAO, HACD4, HBA2, HBB, HHAT, HIPK2, HPDL, HPS4, HSP90B1, HYLS1, IDO1, IFTAP, IGIP, IL40, INPP5D, INSRR, INTU, IPO4, IQUB, ISG20L2, ITGA2, ITGB3BP, ITSN1, JTB, KANSL2, KCNE5, KCNH2, KIDINS220, KISS1R, KLF10, KNL1, LAMB1, LAMTOR4, LDAF1, LDLRAD4, LHX4, LINC02210-CRHR1, LRRC36, LRRC37A2, LRRC45, LTC4S, MACC1, MAOA, MARCOL, MCF2L2, MCM7, MCRIP1, MCRS1, MCTP2, MED12L, MEIOC, METTL2B, MICOS13, MICU1, MIMS2, MPC1, MPZ, MRPL37, MRPL54, MRPS10, MRPS11, MRPS12, MT1A, MT1M, MTMR8, MVB12B, NAP1L4, NCAPG2, NFKBIA, NIF3L1, NIP7, NOLC1, NONO, NOS1, NSUN3, NT5DC3, NTNG1, NUP35, OCLN, ODAD2, OPHN1, OVGP1, PARP11, PCYT1B, PEX14, PFN1, PGAP2, PHF5A, PHKG2, PKD1L3, PLCG1, PLP1, POFUT3, POLR2D, POMZP3, POU2AF3, PPP1R14B, PRKCA, PRR7, PRXL2C, PTBP1, PTGS1, PTPN20, PTRH1, PWWP3B, RAB7B, RABL3, RASGRP3, RASSF10, RASSF5, RBMS3, RBP7, RFX3, RGS11, RGS12, RGS16, RNF113A, ROMO1, RPL13A, RRP7A, RTN3, RUFY3, RXRA, RXRG, S100A13, S100A2, S1PR5, SASH1, SCGB1A1, SCNN1D, SDF2L1, SDHAF1, SEC61A1, SFT2D3, SH3RF3, SLC22A10, SLC30A10, SLC38A5, SLC5A6, SLC60A2, SLC9B2, SLCO5A1, SMTN, SNRNP40, SNX29, SOCS3, SPATA17, SPNS2, SPP1, SPTSSB, SRP54, SSR3, SSTR2, ST3GAL5, STMN4, STRC, STX5, STXBP5, SYT14, SYT9, TAFA2, TAGLN, TBC1D10C, TCIM, TDRD10, TEX9, TIAL1, TIGD5, TIMM13, TINF2, TLCD4-RWDD3, TMCO4, TMEM214, TNFAIP2, TNFRSF25, TOGARAM2, TP53INP2, TP63, TPPP2, TPX2, TRIM44, TRIM67, TRIM9, TRPM8, TRRAP, TSBP1, TSC1, TSHZ2, TSKU, TSPAN8, TSR3, TUBG1, UNK, USF1, UTP15, VPS41, WDFY4, WDR17, WDR54, WDR59, WFDC11, WRAP73, ZFP36L2, ZNF132, ZNF208, ZNF467, ZNF516, ZNF517, ZNF669, ZNF689, ZNF740, ZNF775, ZNF780B, ZSCAN23
Column: Table_1.xlsx-Table_S5-Unnamed_21
Caption: Committee were followed (Dutta et al., 2019). The detailed sample information is provided in **Supplementary Table 1**  Click here for additional data file

Genes (922): AARS1, ABCA10, ABCB7, ABCF1, ABHD17B, ABL2, ABTB2, ACBD3, ACO2, ACOT4, ACOT7, ACTL6A, ACTN4, ACVR1B, ADAMTS18, ADAMTS8, ADAMTS9, ADCY2, ADCY5, ADGRE2, ADGRE5, ADM5, ADNP2, ADORA2B, ADPRS, ADRM1, AGFG2, AGPAT2, AHCYL1, AHSA1, AK2, ALAS1, ALDH18A1, ALG2, ALG3, ALG5, ALOX5, ALYREF, ANKLE2, AOAH, AP1AR, AP3D1, APBB2, APOBR, APOL4, APOO, APP, ARFGAP3, ARFGEF2, ARHGAP12, ARHGDIA, ARL13B, ATAD1, ATAD3A, ATAT1, ATG16L1, ATOSB, ATP11A, ATP11C, ATP13A2, ATP1A1, ATP2A2, ATP9B, ATRNL1, AVEN, AZIN1, BACH1, BAG3, BAMBI, BATF3, BBLN, BBS12, BCAS2, BCL2L1, BCL2L15, BFAR, BMS1, BPNT2, BRPF3, BTBD1, BUD23, BZW2, C16orf89, C1QBP, C1orf198, C6orf120, C6orf47, CAAP1, CAB39, CABLES2, CALR, CALU, CAMK2D, CANX, CAPN15, CAPZA2, CARM1, CASK, CASP7, CCDC167, CCDC32, CCDC43, CCDC47, CCR1, CCT2, CCT8, CD58, CDC42EP1, CDC73, CDCP1, CDH1, CDK5, CDKAL1, CDKN1A, CDYL, CELA1, CENPX, CEP170, CEP63, CERS6, CFAP52, CFD, CHCHD6, CHCT1, CHD8, CHI3L2, CHLSN, CHMP4B, CHORDC1, CHPF2, CHRAC1, CHRM5, CHST11, CHST8, CHSY3, CIAO3, CISD2, CLC, CLINT1, CLMN, CLPB, CLTB, CNDP1, CNIH4, COA4, COA7, COG3, COL28A1, COLGALT2, COMMD1, COMMD10, COPA, COQ9, COTL1, COX10, COX11, COX5B, COX6B1, CREB3L2, CRELD2, CRLS1, CRYBG3, CSMD1, CTNND1, CTSC, CTSL, CTU2, CUL7, CWC22, DAXX, DCAF1, DCBLD2, DCLRE1A, DCTPP1, DDIT3, DDOST, DDR2, DDX21, DERL2, DGCR2, DGKD, DHRS13, DHX15, DHX33, DIAPH1, DIS3L2, DIXDC1, DLAT, DLG2, DLGAP2, DLGAP4, DNAAF2, DNAJA3, DNAJA4, DNAJB1, DNAJB11, DNAJB6, DNAJB9, DNAJC11, DNAJC22, DNAJC3, DNM1L, DPYS, DROSHA, DTNB, DTWD1, DTX2, DUSP23, DUSP5, E2F3, EBF4, ECPAS, EDEM1, EDRF1, EFL1, EGFR, EGR3, EHD1, EI24, EIF2A, EIF2AK3, EIF2S1, EIF2S2, EIF3B, EIF3E, EIF3H, EIF3J, EIF3M, EIF4A3, EIF4E, EIF4G1, EIF5A, EIF5B, ELL, ELMO3, ELOA, ELOC, ELOVL5, ELOVL6, EMC1, EMID1, EOLA2, EPRS1, EPS8L2, ERAP1, ERP44, ETV6, EXOC6, EXOSC2, FAF1, FAM114A1, FAM168A, FAM174C, FAM241A, FAM3C, FARSA, FARSB, FBL, FCHO1, FICD, FILIP1L, FKBP14, FLT1, FLVCR1, FMN1, FMN2, FOXRED1, FSD1L, FTSJ1, FUCA2, FUT8, GABRR2, GALE, GALK2, GALNT7, GAPDHS, GATAD2A, GCH1, GDAP1, GDI2, GFER, GFM1, GFOD2, GFPT1, GIMAP7, GLRX3, GLTP, GLUD1, GMFB, GMPPB, GMPS, GNAL, GNL3, GNLY, GNPDA2, GNPNAT1, GON4L, GPATCH4, GPR84, GRB2, GRID2, GRPEL1, GRWD1, GSTA4, GTF2E2, GTPBP4, GZF1, HACD2, HACE1, HBB, HBEGF, HDC, HDDC2, HEG1, HEPHL1, HIP1, HK1, HLCS, HM13, HNRNPAB, HNRNPM, HNRNPR, HOMER1, HPRT1, HSBP1, HSD17B10, HSD17B12, HSP90AA1, HSP90AB1, HSP90B1, HSPA13, HSPA4, HSPA5, HSPA8, HSPA9, HSPD1, HSPE1, HSPE1-MOB4, HSPH1, HTT, HYOU1, IARS2, IBTK, ICE1, ID3, IDE, IDI1, IER2, IFRD2, IGF2BP3, IGFLR1, IGSF8, IKBIP, IKBKG, IL12RB1, IL17RA, IL18BP, IL1RAP, IL27, IL33, IL4I1, IMMT, IMP4, IMPDH2, INSYN1, IPO7, IPO8, IRF2BP1, ISOC2, ITGAV, ITPA, JCAD, JDP2, JMJD6, JMJD8, KARS1, KASH5, KBTBD8, KCMF1, KCNAB1, KCNC3, KCND2, KCNH5, KCNIP1, KCNJ5, KCNK13, KCNMB1, KCTD12, KEL, KHDC4, KHDRBS1, KLHDC4, KLHL4, KPNB1, KRTCAP2, KYAT3, L3MBTL3, LACTB2, LARP1B, LARS1, LARS2, LBR, LCLAT1, LENG9, LETM1, LGALS3BP, LHX4, LILRB1, LIMK2, LIN7A, LPCAT2, LPP, LRPPRC, LRRFIP2, LSG1, LSM2, LSM4, LYL1, LZTR1, MAFF, MAGT1, MAK16, MAL, MANF, MAP1S, MAP4, MAPK6, MAPKAPK3, MAT2A, MATN2, MATR3, MBD2, MCFD2, MCRIP2, MEA1, MED27, METTL1, METTL13, METTL2A, MFHAS1, MIDN, MLEC, MLKL, MOGAT1, MORF4L2, MOSPD1, MRM3, MRPL14, MRPL17, MRPL18, MRPL24, MRPL39, MRPL40, MRPS12, MRPS14, MRPS26, MRPS27, MRTO4, MSMO1, MSTO1, MT1M, MTCH1, MTDH, MTFR1, MTHFD2, MTHFS, MTMR4, MYADM, MYCL, MYO10, NAA35, NANS, NAT10, NCBP2, NCF2, NCK2, NDUFA1, NDUFA3, NDUFAF2, NDUFAF4, NDUFB6, NEBL, NEDD1, NEK6, NELFCD, NETO2, NEURL3, NF2, NFATC2, NFKBIB, NFKBID, NHSL2, NIFK, NIP7, NIPA2, NIPSNAP2, NOC2L, NOC3L, NOCT, NOL10, NOLC1, NOMO2, NOP10, NOP16, NOTCH4, NPM1, NPM3, NRG1, NRP1, NT5DC3, NUCB2, NUCLEOLIN, NUDCD1, NUDT19, NUP205, NXT1, OCIAD2, OCLN, ODF2, OGDH, OLA1, OPHN1, ORC5, OSM, OXNAD1, P4HB, PA2G4, PACSIN2, PAFAH1B3, PAG1, PALM2AKAP2, PANX1, PCDH7, PCK2, PCYT1A, PCYT1B, PDCD10, PDIA3, PDIA4, PDIA5, PDIA6, PDPN, PDSS1, PFAS, PFDN6, PGAP3, PHAX, PHF14, PHF20, PIGA, PIGU, PIK3CB, PIK3R1, PIM1, PIM3, PISD, PKD1, PLAC8L1, PLAUR, PLCB1, PLK3, PLOD1, PLP1, PLP2, PLPP2, PMM2, PMP22, PNO1, PNP, PNPO, POLE4, POLG, POLR1A, POLR1C, POLR1F, POLR1G, POLR2M, POLR3B, POLR3D, POLR3H, POLR3K, POP1, POP7, POR, PORCN, POU3F2, PPARD, PPARG, PPIB, PPIL1, PPME1, PPP1R12C, PPP1R14A, PPP1R14B, PPP1R15B, PPP1R2B, PRDM2, PREB, PRIMA1, PRKAA1, PRMT2IP, PRPF3, PRR19, PSMA1, PSMA5, PSMB2, PSMB3, PSMB7, PSMC4, PSMD1, PSMD13, PSMD14, PTDSS1, PTH1R, PTMA, PTPRJ, PTPRS, PTRH1, PUM3, PXDC1, PYCR1, PYM1, QPCT, QSOX1, R3HDM4, RAB20, RAB23, RAB39A, RAB7B, RAD23B, RAD51C, RAD9A, RANBP1, RARA, RARB, RARS1, RBM45, RBMS1, RCAN3, RCN1, RFC2, RFWD3, RGS19, RGS5, RHOH, RIOX2, RIPK2, RNASE1, RNF123, RNF181, RNGTT, ROBO3, RPL10A, RPL13, RPL35, RPL37, RPL4, RPL7, RPL9, RPLP2, RPN1, RPN2, RPP40, RPS10-NUDT3, RPS21, RPS23, RRP12, RRP7A, RRS1, RSPRY1, RSRC1, RUVBL2, SAMD15, SAMM50, SAP30BP, SAR1B, SCAMP3, SCML1, SCYL1, SDAD1, SDF2L1, SDHA, SDHAF3, SEC11C, SEC22A, SEC23B, SEC24A, SEC24D, SEC31A, SEC61A1, SEC63, SEH1L, SEL1L, SERPINB1, SERPINB9, SETX, SFPQ, SH2D3A, SH3GL1, SH3RF3, SHBG, SHISA6, SHQ1, SHROOM4, SIAH1, SIGMAR1, SIRT6, SKAP2, SLC11A2, SLC12A2, SLC17A9, SLC1A2, SLC1A5, SLC20A1, SLC25A10, SLC26A4, SLC2A3, SLC30A5, SLC30A7, SLC31A1, SLC35A4, SLC35B1, SLC38A7, SLC39A1, SLC39A14, SLC39A7, SLC52A2, SLC61A1, SLC75A1, SLC9A1, SLFNL1, SLX4, SMARCAD1, SMARCD2, SMG7, SMIM15, SMPDL3B, SMURF1, SMYD3, SND1, SNRPA, SNRPD1, SNRPE, SNU13, SNX15, SNX17, SNX3, SNX7, SORBS3, SP100, SPAG7, SPATA2L, SPATS2L, SPCS2, SPCS3, SPOCK3, SQOR, SRM, SRP68, SRPRA, SRPRB, SS18L2, SSBP4, SSRP1, ST6GALNAC4, STAG1, STARD4, STAT2, STAT3, STAU1, STC2, STIP1, STK11IP, STK40, STKLD1, STOX1, STT3A, STT3B, STX3, SUN2, SUPT16H, SUPT6H, SURF4, SUSD6, SUV39H2, SYT11, SYVN1, TAGLN, TBCA, TBL1XR1, TBL3, TBPL1, TCEAL3, TEX264, TF, TFG, TFR2, TGFB1, TGFB1I1, TGS1, THOC6, THRA, THUMPD3, TIMM17A, TIMM44, TIMM8B, TJP1, TJP2, TLN2, TM2D2, TM9SF3, TMC6, TMED1, TMED10, TMED2, TMED3, TMED5, TMEM109, TMEM121B, TMEM147, TMEM161B, TMEM167B, TMEM18, TMEM181, TMEM222, TMEM38B, TMEM43, TMEM50B, TMSB15B, TNF, TNFRSF10A, TNFRSF10D, TNFRSF12A, TNFRSF13C, TOMM22, TOMM40, TOMM40L, TOMM70, TOX, TPM3, TPT1, TRA2B, TRAF4, TRAM1, TRIM3, TRMT6, TRNT1, TRPC6, TRPM2, TSLIG3A, TSNAXIP1, TSR3, TTC5, TTL, TTLL12, TUBA1A, TUBB4A, TUBG1, TXLNA, TXNDC11, TXNDC15, UAP1, UBE2O, UBP1, UCK2, UFD1, UGDH, UGGT1, UGGT2, UMPS, UQCC4, USHBP1, USO1, USP15, USP36, USP37, USP45, VARS1, VDAC1, VPS26A, VPS37B, VPS37C, VTI1A, VWA1, WDFY3, WDR12, WDR36, WDR46, WDR7, WDR74, WDR77, WFDC2, WNT5A, WNT5B, WRAP53, XBP1, XPO4, XPOT, XRCC3, XRCC6, XXYLT1, YARS1, YIF1A, YWHAG, YWHAZ, ZBTB17, ZFAND5, ZFP2, ZFP69B, ZNF121, ZNF146, ZNF239, ZNF280C, ZNF485, ZNF593, ZNF614, ZNF727, ZNF75D, ZNF77, ZNF771, ZNF81, ZPR1
Column: Table_1.xlsx-Table_S5-Unnamed_25
Caption: Committee were followed (Dutta et al., 2019). The detailed sample information is provided in **Supplementary Table 1**  Click here for additional data file

Genes (316): ABHD5, ACTR6, ADAM12, ADM5, ADRM1, AEBP1, AFG2B, AKAP1, AKIRIN2, ALG8, ALKBH4, AP1S3, ARFRP1, ARL17A, ARMC2, ATF4, BAK1, BLTP2, BNIP2, C15orf40, C22orf23, C2CD4B, CALD1, CALR, CAPN10, CARD16, CASP1, CASP6, CCDC71L, CCS, CCT3, CD163L1, CD63, CDC23, CDC42BPA, CDC42EP3, CDH4, CDH5, CECR2, CENPP, CGRRF1, CHCHD2, CHCHD7, CHD7, CHST6, CIMAP1B, CLEC1A, CMIP, CMTM6, CNN3, COL4A1, COLGALT1, COMMD6, COPS3, CREB3L2, CRIM1, CRK, CTSH, CTTNBP2NL, CTU2, CUL7, CX3CL1, CYBC1, DCAF13, DDRGK1, DDX18, DDX31, DEMA1, DHRS1, DHRS7, DHX30, DNAH14, DNAJC9, DNTTIP1, DPH2, DPH7, EBP, ECT2, EEF1AKMT1, EHD4, EIF2B4, EIF3I, EIF4EBP1, EIF4EBP2, EIF5B, ELOC, ENTR1, EPB41L3, ERMAP, ESRRA, EVA1B, EZH2, FAIM2, FAM177B, FBXO45, FLYWCH2, FOSL2, FTSJ1, GAK, GALNT11, GBP1, GCC1, GDI2, GIMAP7, GMEB1, GPN1, GPR35, GRIA3, GTF3C6, HDAC3, HIF3A, HIVEP2, HLA-DRA, HLF, HOMER2, HSP90B1, ICAM1, IER3, IL18BP, INO80, IP6K1, ITGB1, ITM2A, JMY, JUNB, KCND2, KCNQ5, KHDRBS1, KLHDC4, KMT2B, LAMC1, LENG1, LIPG, LLPH, LPCAT1, LRATD2, LRR1, LRRC32, LRRC59, LSR, MALSU1, MAP2K3, MARCHF3, MLEC, MLLT1, MOB1A, MOB4, MORC3, MRGBP, MRPL17, MRPL18, MT2A, MTMR11, MTMR6, MTRES1, MVB12A, MYCT1, MYLK, MYO1E, NAALADL1, NACC1, NAGK, NAMPT, NDUFB11, NEK3, NEK5, NET1, NFKBIB, NGLY1, NMB, NMNAT1, NPEPL1, NR4A1, NRSN2, NUDT15, NUP35, NXT1, PABPC1, PARG, PBRM1, PCMTD1, PDE3B, PDE6B, PDIA3, PDIA6, PDRG1, PEX11B, PEX12, PEX16, PEX39, PGLS, PHACTR1, PHF20, PIK3C2B, PITPNA, PKIG, POLG2, PPARGC1B, PPIB, PPP1R3B, PRELID1, PSEN1, PSMA4, PSMD14, PTK2B, PTPN1, PXN, PXYLP1, QTGAL, QTRT2, RAB36, RAD1, RANGAP1, RCAN1, RCN1, RELB, RELL1, RHOB, RHOU, RNASE10, RNF145, RPA2, RPL12, RPL15, RPL22L1, RPL38, RPL41, RPS7, RTN4, RUFY1, SAC3D1, SCAF1, SEC24A, SELE, SELENOS, SEMA5A, SEMA6B, SERPINB8, SETD7, SETX, SLC35F1, SLC38A3, SLC5A6, SLC7A6OS, SLIT2, SMAD1, SMG6, SNF8, SNRPD3, SNX9, SOCS1, SP4, SPINK8, SPMIP6, SQSTM1, SRCAP, SRD5A1, STING1, SVIL, SWSAP1, SYNJ2, SYT15, TAX1BP1, TBC1D10B, TBC1D9, TCP11L2, TCTN3, TEX30, THOC3, TICAM1, TIMP4, TINF2, TJP2, TMEM106A, TMEM106B, TMEM38A, TNFRSF14, TNFRSF19, TNFRSF1A, TNS1, TP53INP2, TRAPPC5, TRDMT1, TRIM38, TRIM52, TRMT61A, TSFM, TTBK2, TUBA1B, TXNDC17, UBE2D1, UBQLN2, UBTD1, UBXN4, UBXN8, UQCC5, UQCRC1, UVRAG, VAMP5, VCAM1, VPS4A, WBP11, WSB1, XRCC5, ZBTB1, ZBTB16, ZBTB45, ZFP14, ZKSCAN1, ZNF248, ZNF26, ZNF432, ZNF667, ZNF669, ZNF706, ZNF844
Column: Table_1.xlsx-Table_S5-Unnamed_29
Caption: Committee were followed (Dutta et al., 2019). The detailed sample information is provided in **Supplementary Table 1**  Click here for additional data file

Genes (592): AARS1, ABCF1, ABHD17B, ABHD5, ACACA, ACBD6, ACOX3, ACVR1B, ADAM15, ADGRE2, AIMP2, AKAP8, AKIP1, AKT2, ALKBH5, AMD1, ANKRD16, AP1S3, AP3D1, APMAP, APOO, ARL4A, ARL8B, ARMCX3, ARPP19, ASAH1, ASB4, ATAD2, ATF3, ATF7IP2, ATL2, ATP5F1A, ATP5MC3, ATP5PF, AUH, AXIN1, BAIAP2, BAIAP2L1, BAZ2A, BCLAF1, BCS1L, BHLHE40, BRD4, BRI3, BRMS1, BRSK1, BUD31, BZW1, C11orf96, C1orf162, C2CD2L, C5orf24, C8orf34, CALR, CAMK2D, CAMLG, CAPZA2, CASP8, CAV2, CBFB, CBLL1, CCDC150, CCM2, CD163L1, CD38, CDH11, CDIPT, CDK2AP2, CDON, CENPT, CEP57, CERT1, CHCHD10, CHPF, CHRAC1, CIMAP1B, CLEC1A, CLIC1, CLOCK, CLTA, CLTC, CMC2, CNDP2, CNOT1, CNOT6L, COMMD2, COPG1, COQ10B, COQ9, COX7A2, COX7B, COX7C, CPNE4, CREB1, CRELD2, CSRNP1, CTBS, CTSO, CTXN1, CUL1, CWC15, CXXC5, CYFIP1, DDIT4, DDX18, DDX21, DDX31, DDX42, DDX49, DGKQ, DHCR7, DNAH1, DNAJA1, DNAJC11, DNAJC2, DNAJC3, DNAJC7, DOCK3, DOP1B, DTNA, DUSP14, DUSP16, DYM, EEPD1, EFTUD2, EGR1, EI24, EIF2A, EIF3H, EIF3J, EIF3K, EIF4A1, EIF5, ELAC2, EMD, ENDOV, ENO1, ENO2, ENO4, ENPP4, EPS8, ERI3, ESR2, FAHD2B, FAM124A, FAM133B, FASN, FBLIM1, FBXL3, FBXO6, FGR, FHL2, FMO2, FOSL2, FOXK2, FRMD8, FRRS1L, FSTL3, G6PC3, GALNT14, GAR1, GBE1, GBP3, GDI1, GGT7, GLMN, GMFG, GNA13, GNAI3, GNB2, GORAB, GPC1, GPC4, GPI, GRB2, GRIA4, GRSF1, GUCD1, HAGH, HARS1, HBA2, HECW2, HEYL, HIF1A, HINFP, HK1, HLA-DRB1, HMBOX1, HNRNPAB, HRH1, HS1BP3, HSP90B1, HSPA5, ICAM1, IFI16, IL32, IL36R, IL6R, IMP3, INSIG1, IRF2, ISCU, ISG20, IST1, ITPKB, JOSD2, JTB, JUNB, JUP, KAT2A, KCNC4, KCNIP2, KCNJ2, KCTD17, KCTD20, KDM8, KHDRBS1, KHDRBS3, KIFC3, KLHDC4, KLHL15, KRAS, LAMA5, LAMB2, LAMTOR5, LANCL2, LARP4B, LDLR, LGALS1, LIAT1, LIMK1, LITAF, LMBR1, LMO4, LPGAT1, LRRC32, LRRK1, LSM2, MAFB, MAFK, MAGT1, MAL, MAL2, MAP1B, MAP1LC3B, MAP2K3, MAP2K4, MAP3K11, MAP7D1, MARCKSL1, MARF1, MBP, MCAM, MCM4, MEAK7, MECOM, MED4, MED8, METRNL, MFN2, MICALL2, MIGA2, MOB1A, MON1B, MOSPD1, MPC1, MPDU1, MRPL14, MRPL15, MRPL21, MRPL54, MRPS12, MRPS26, MSMO1, MT-ND5, MT1E, MTA2, MTHFD2, MTHFR, MTPN, MTSS1, MYL12A, MYL12B, NAA16, NAB2, NABP2, NACC1, NACC2, NAMPT, NAP1L2, NAPA, NAT9, NCOA4, NDC1, NDUFAF5, NDUFB3, NDUFB5, NECAB1, NECAP1, NETO2, NEU1, NFATC4, NFE2L2, NFKBID, NFS1, NID1, NKIRAS2, NKRF, NOL4L, NOL9, NOM1, NOMO2, NOP10, NOP58, NPC1, NPTN, NPW, NQO2, NR1H2, NRP2, NSMCE2, NTNG2, NXF1, OSBP, OVCH1, PAFAH1B2, PAK1IP1, PALM, PCBP1, PCBP2, PCDH17, PCGF3, PDCD5, PDGFA, PDIA3, PDIA6, PDSS1, PDZD11, PECAM1, PGF, PGLS, PHKG1, PHLDA1, PID1, PLCL2, PLXNB1, POLE2, POLG, POLN, POR, PPA1, PPARG, PPIL4, PPM1G, PPP1CA, PPP1R14B, PPP1R15B, PPP1R1B, PPP2R5C, PRADC1, PRKACA, PRKAR1A, PRKD2, PSAP, PSEN1, PSMD4, PSMD8, PSME3, PUM3, RAB20, RAB8A, RACK1, RARA, RASD2, RBM33, RBM42, RBM5, RBM8A, RBMX, RC3H1, RELL1, REXO1, RGPD8, RGS16, RGS19, RHEB, RHOB, RNASEH2C, RNF114, RNF123, RNF144B, RNF167, RNF168, RNF38, RNF41, RO60, RPF1, RPL13A, RPL14, RPL34, RPL36AL, RPL7A, RPN1, RPS2, RPS20, RPS23, RPS4X, RPS8, RPS9, RRAGD, RRAS, RSBN1, RTN4, RUNX3, RWDD4, RXRB, S100A13, SAE1, SAMHD1, SASH1, SBNO2, SC5D, SCAMP1, SCLT1, SCNM1, SDC4, SDHA, SEC13, SEC16A, SEC23B, SEC63, SEMA3F, SERPINE1, SERPING1, SET, SETD1A, SETDB1, SGMS2, SH2D3C, SH3BGRL2, SHROOM3, SIDT2, SIRAL2, SKAP2, SKIL, SLC10A7, SLC25A14, SLC25A27, SLC26A2, SLC43A2, SLC45A4, SLCO3A1, SLFN11, SLPI, SMAD5, SMAGP, SMARCD3, SMC3, SMG1, SMOX, SMURF1, SNAPC5, SNRNP70, SNRPA, SNRPB2, SNRPD1, SNRPE, SNX6, SOCS3, SOX4, SPARCL1, SPCS2, SPHK1, SPRY2, SPTB, SRRT, SS18, SSR3, SSU72, ST8SIA6, STAT3, STK10, STON2, STX10, SUCLA2, SUGT1, SYP, SYT1, TAF1D, TAGLN2, TASOR, TASP1, TAX1BP3, TBC1D8B, TBC1D9B, TCF12, TCF15, TCF3, TDG, TEAD4, TECR, TFB2M, TGDS, TGFB1, THEM4, THRAP3, THTPA, TIMM10, TIMM21, TIMM8B, TINF2, TIPARP, TLE1, TLE2, TLK2, TMBIM6, TMC6, TMED2, TMED5, TMED8, TMEM120B, TMEM184B, TMEM203, TMEM216, TMEM217, TNFRSF10D, TNFRSF14, TNFRSF1B, TNIP2, TOB2, TOMM20, TOMM7, TOR1AIP1, TPGS1, TPM3, TPST2, TPT1, TRIM52, TRIP12, TRIQK, TRMT1, TTL, TUBA1B, TUBA4A, TUBB4B, TUBG1, TYMP, U2AF2, UBB, UBE2A, UBL5, UBQLN1, UBR2, UCHL5, UFC1, UGCG, UQCC5, USP30, UXT, VASP, VCPKMT, VDAC2, VEGFB, VMP1, VPS25, VSNL1, WBP4, WNK2, WWC3, XBP1, XRN2, YWHAB, YWHAH, ZBED3, ZBTB43, ZC3H13, ZC3HC1, ZDHHC3, ZIC3, ZIC5, ZKSCAN8, ZNF267, ZNF331, ZNF35, ZNF407, ZNF569, ZNF594, ZNF678, ZNF737, ZNF791, ZSWIM6, ZSWIM9
Column: Table_1.xlsx-Table_S5-Unnamed_33
Caption: Committee were followed (Dutta et al., 2019). The detailed sample information is provided in **Supplementary Table 1**  Click here for additional data file

Genes (147): ABCC4, ACSL5, AFTPH, AKIRIN1, ALOX5AP, ANKLE2, ANKRD52, APMAP, ATP2A3, ATP2C1, AVL9, AZIN1, BAZ1B, BROX, BTN3A2, C11orf58, CAPN10, CATSPERG, CDC42SE2, CDK6, CLSTN1, CLYBL, CRKL, CYB5B, CYTH2, DDX18, DDX55, DDX60L, DHRS13, DMTF1, DNAJC13, DOP1B, EFTUD2, EHBP1, ELAPOR2, EMC8, EXOSC9, FAM117B, FASLG, FAU, FBXW5, FTH1, GCH1, GIPR, GPD2, GSDMD, GTF3C3, HNRNPR, INPP5F, ITFG1, KMT2D, LBR, LIAT1, LPCAT1, LRRC4C, MBD4, MINK1, MKNK1, MMS22L, MOB2, MRPL1, MRPL52, MT-ND1, MT-ND2, MTOR, MZT2A, NAA35, NAPG, NBPF11, NBPF12, NECAP2, NECTIN3, NFATC1, NPC2, NUMA1, NUP214, ORMDL1, PARP9, PARVB, PBXIP1, PHLPP1, PHLPP2, PITPNB, PJA2, PKM, PKP4, PLEKHO1, PLIN2, POLA1, POM121C, PRKCI, PRMT7, PSAP, RAN, RBM4, RPAP3, RPLP1, RPS4X, RTN4IP1, SAP130, SCAMP3, SCD5, SEC23IP, SKIC3, SKIL, SLC25A13, SLC39A9, SLC8B1, SPARCL1, SPPL2A, STARD7, STAT2, STYXL1, SUMO1, TACC3, TAF11, TAF8, TEP1, TGS1, THRA, TIMCC, TIPRL, TMEM267, TMLHE, TRIM28, TRIM4, TUBGCP3, UBA2, UBAP1L, UBXN6, ULK2, UPF2, VKORC1L1, VPS26C, XPC, YARS2, YPEL2, ZCCHC10, ZDHHC24, ZFAND4, ZFAND6, ZFX, ZFYVE27, ZNF277, ZNF611, ZNF706, ZZEF1
Column: Table_1.xlsx-Table_S5-Unnamed_37
Caption: Committee were followed (Dutta et al., 2019). The detailed sample information is provided in **Supplementary Table 1**  Click here for additional data file

Genes (769): ABCA3, ABCB9, ABHD12, ABI2, ABLIM2, ACTN1, ADAM10, ADAM23, ADAMTS16, ADCY2, ADCY9, ADD2, ADD3, ADGRB3, ADGRL2, AFDN, AFF3, AGBL4, AGO4, AGPAT4, AHI1, AJAP1, AKT3, ALS2, AMER2, AMMECR1, AMN1, AMPH, ANK3, ANKH, ANKRD24, ANKRD30BL, ANKRD33B, ANO3, ANO4, APBA2, APC, APPBP2, ARAP2, ARHGAP26, ARHGAP44, ARHGAP5, ARID5B, ARL15, ARMC2, ARSJ, ASIC2, ASTN1, ASXL3, ATE1, ATF7IP, ATF7IP2, ATL2, ATP2B2, ATP8A2, ATRNL1, B2M, B4GALNT3, BAZ2B, BCL11A, BCL2, BDNF, BICDL1, BICRAL, BMAL2, BMPER, BRAF, BRINP1, BRINP2, BRINP3, BSN, BTBD10, BTBD9, CA10, CACNA1A, CACNA1B, CACNA1C, CACNA1E, CACNA1I, CACNA2D3, CACNB2, CACNG2, CACNG3, CADM2, CADPS, CADPS2, CALN1, CAMK1D, CAMK2A, CAMK4, CAMKK1, CAMTA1, CAP2, CAPS2, CAPZB, CARMIL1, CATSPER2, CBLN2, CC2D1A, CCDC3, CCDC30, CCDC57, CCDC66, CCDC7, CCDC85A, CCDC92, CCPG1, CCSER1, CD46, CDC25B, CDH11, CDH12, CDH19, CDH2, CDH22, CDK14, CDK19, CDKL5, CDR2, CELF2, CELF4, CELF5, CEMIP, CEP112, CEP350, CERS6, CES4A, CFAP221, CFAP36, CHD5, CHL1, CHN1, CHRM3, CHSY3, CIT, CLASP2, CLIP1, CLSTN1, CNKSR2, CNTN1, CNTN3, CNTN4, CNTNAP2, CNTNAP5, COL26A1, COPA, COPG2, CPNE4, CPNE8, CRACDL, CRADD, CRBN, CREG2, CRIM1, CRPPA, CRYM, CSAD, CSGALNACT1, CSMD2, CSMD3, CSNK1A1, CSRNP3, CTDSPL, CTNNAL1, CTTN, CUL3, CUX2, CYLD, CYTH3, DAB1, DAPK1, DCHS2, DCLK1, DCLK2, DDX10, DDX17, DDX24, DENND3, DGKB, DGKH, DGKI, DGKZ, DHDDS, DIAPH2, DICER1, DLGAP1, DLGAP2, DLGAP3, DLGAP4, DMD, DNAAF11, DNAH6, DOCK3, DOK6, DOP1A, DOP1B, DPP10, DPY19L2, DSCAM, DTNA, DZIP3, ECPAS, EFNA5, EHBP1, EIF2AK2, EIF4G3, ELAPOR1, ELAVL3, EML6, ENAH, ENOX1, ENTPD6, EPB41, EPB41L3, EPB41L4B, EPHA4, EPHA5, EPN2, EPRS1, ERC2, ERCC6, ESRRG, EVA1C, EXOC4, EXT1, FAF1, FAM117B, FAM135B, FAM13A, FAM171B, FAM185A, FAM78B, FARS2, FAT3, FBXL17, FBXL20, FBXL5, FBXO27, FGF12, FHL2, FLRT2, FMN1, FMN2, FNBP1, FOCAD, FOXP1, FRMD4A, FRMPD4, FRRS1L, FSTL4, GABBR2, GABRB1, GABRB2, GABRB3, GABRG2, GABRG3, GALNT14, GALNT17, GALNTL6, GDA, GLB1L3, GLMN, GLRB, GLUD1, GLUL, GOLGA8B, GPATCH8, GPBP1, GPC6, GPHN, GPR158, GRAMD1B, GRIA1, GRIA2, GRIA3, GRIA4, GRIK2, GRIN2B, GRIP1, GRK5, GRM1, GRM5, GRM7, GRM8, GSE1, GUCY1A2, HCN1, HDAC8, HDX, HECW1, HERC1, HIVEP2, HIVEP3, HK1, HMGN3, HOMER1, HS3ST4, HS6ST3, HTR1E, HTRA1, HYDIN, ICA1, ICA1L, IL1RAPL1, INPP4A, IPCEF1, IQCJ-SCHIP1, IQSEC3, IRAG2, ITPR1, IWS1, JAKMIP1, JAZF1, KALRN, KAT2B, KATNAL1, KATNBL1, KAZN, KCNB1, KCNB2, KCNC2, KCND2, KCND3, KCNH1, KCNH3, KCNH4, KCNH7, KCNIP3, KCNIP4, KCNJ3, KCNJ6, KCNK10, KCNMA1, KCNMB4, KCNQ2, KCNQ3, KCNQ5, KCNV1, KCTD1, KCTD16, KHDRBS2, KHDRBS3, KIAA0319, KIAA1549, KIAA1549L, KIAA1671, KIDINS220, KIF2A, KIFC2, KLHL23, KLHL29, KNDC1, KSR2, LANCL1, LARGE1, LDB2, LGALS3BP, LHFPL4, LIMCH1, LIN7A, LINC02210-CRHR1, LINGO1, LINGO2, LMO3, LNX1, LRFN2, LRFN5, LRP1, LRP2BP, LRRC28, LRRK1, LRRK2, LRRTM3, LRRTM4, LSM14A, LZTS1, MACF1, MACROD2, MAGI1, MAGI3, MAL2, MAMLD1, MAN1A1, MAP3K13, MAP3K5, MAP4, MAPK10, MAPK4, MAPK6, MAPK8, MARK1, MAST4, MCTP1, ME3, MED12L, MEIS3, METTL15, MGAT4C, MGAT5B, MICAL2, MICU1, MINDY2, MLIP, MMP16, MNAT1, MOSMO, MPHOSPH9, MPPED2, MRTFB, MSRA, MSRB3, MTA3, MTDH, MTERF1, MTHFD1L, MTMR1, MTMR12, MTMR3, MTUS2, MYH10, MYO5A, MYO5C, MYRIP, MYSM1, MYT1L, NAIP, NAV2, NBEA, NCALD, NCOA2, NCOA6, NDFIP1, NDST3, NEBL, NECTIN3, NEDD4L, NEGR1, NEK10, NELL1, NELL2, NETO1, NEURL1, NFAT5, NFE2L1, NFE2L2, NGEF, NIM1K, NIN, NIPAL2, NIPSNAP2, NMD3, NME7, NMNAT2, NOL4, NPAS2, NR2C2, NR3C2, NRCAM, NRDC, NRG1, NRG3, NTM, NTRK3, NUAK1, NUDCD3, NWD2, OLFM3, OPCML, OSBPL10, OSBPL6, OSBPL8, OTOGL, P2RX7, PACRG, PACS2, PAK1, PAK3, PARP8, PATJ, PCDH7, PCDH9, PCLO, PCNX4, PCSK2, PDE10A, PDE1A, PDK3, PDPK1, PDZD2, PDZRN3, PGBD5, PHC3, PHTF1, PHYHIP, PI4KA, PIGU, PITPNM2, PKD1, PKIG, PKNOX2, PLA2G4C, PLCB1, PLEKHA5, PLEKHG1, PLP1, PLXNA2, PLXNA4, POU2F2, PPA2, PPARGC1B, PPFIA4, PPHLN1, PPM1E, PPM1L, PPP1R13B, PPP1R21, PPP2R2A, PPP2R2C, PPP6R2, PPP6R3, PRB2, PRDM2, PRICKLE2, PRKAG2, PRKAR2B, PRKCA, PRKCB, PRKCE, PRKG1, PRMT8, PROX1, PSEN1, PSME4, PTBP3, PTK2B, PTPN12, PTPN20, PTPN4, PTPRB, PTPRG, PTPRN2, PTPRO, PTPRR, PTPRT, R3HDM1, R3HDM2, RAB11FIP4, RAB27B, RAB30, RAB3C, RAB40C, RAD9A, RAI1, RALYL, RANBP9, RAP1A, RAP1GAP2, RAP2A, RAPGEF4, RAPGEFL1, RAPH1, RASA2, RASA3, RASAL1, RASAL2, RASSF2, RBFOX3, REEP2, RERE, RFTN1, RGS6, RGS7, RHOBTB2, RHOU, RIC8B, RIMBP2, RIMS1, RIMS2, RNF115, RNF150, RNF24, RNF38, ROCK2, RORA, RPS6KA3, RTN4RL1, RUNDC3B, RUNX1, RYBP, RYR2, SAMD12, SAMD4B, SAMD5, SARM1, SASH1, SATB2, SCAI, SCN2A, SCN3A, SCN8A, SCP2, SEC14L5, SECISBP2L, SERGEF, SESN3, SESTD1, SETBP1, SGSM1, SH3D19, SH3GL2, SH3RF3, SHANK1, SHANK2, SHC3, SHISA9, SIDT1, SIPA1L1, SLAIN1, SLC16A7, SLC1A3, SLC22A10, SLC22A23, SLC25A12, SLC2A13, SLC35F3, SLC38A1, SLC38A6, SLC4A10, SLC6A1, SLC6A15, SLC8A1, SLF1, SLIT1, SLIT2, SLIT3, SMAD3, SMYD3, SNCA, SNTB2, SNX1, SORBS1, SORBS2, SORCS1, SORCS3, SPATA7, SPATS2, SPIDR, SPOCK2, SPP1, SPPL3, SPRED2, SPTAN1, SPTBN4, SRGAP2B, SRRM3, SRRM4, SSBP3, ST18, ST6GALNAC5, ST7, ST8SIA5, STAMBPL1, STAU2, STIM1, STK3, STRBP, STXBP3, STXBP5, STXBP5L, SUN1, SUSD4, SV2A, SV2B, SVOP, SYBU, SYN3, SYNE1, SYNPO2, SYT14, SYT16, SYT7, SYTL2, TAB2, TAF1D, TAFA1, TAFA2, TANC2, TARBP1, TASP1, TBC1D1, TCERG1L, TCF12, TENM2, TENM4, THRB, TIAM2, TLL1, TLN2, TMEM108, TMEM117, TMEM132B, TMEM132D, TMEM178B, TMEM232, TMEM41B, TNR, TNRC6A, TPK1, TRERF1, TRIM9, TRIO, TRPM2, TRRAP, TSPAN13, TTBK2, TTC14, TTC39C, TTC8, TTL, TTLL5, TUT4, TXNDC16, TYW1B, UBA3, UBA6, UBE2E2, UBE2K, UBE4B, UBL3, UBR2, UNC13C, UNC5D, UNC79, UNC80, USP25, USP32, USP43, USP47, VMP1, VPS13A, VWA3A, WASF1, WDFY2, WDR17, WNK1, WNK2, WWP1, XKR4, XKR6, XYLT1, YLPM1, ZBTB46, ZBTB7C, ZC3H12C, ZC3H14, ZDBF2, ZDHHC21, ZFPM2, ZFR2, ZFYVE16, ZFYVE28, ZKSCAN1, ZMAT4, ZMYM4, ZNF280D, ZNF385B, ZNF451, ZNG1F, ZRANB3
Column: Table_1.xlsx-Table_S6-Unnamed_5
Caption: Committee were followed (Dutta et al., 2019). The detailed sample information is provided in **Supplementary Table 1**  Click here for additional data file

Genes (8): CCZ1, DPP6, ELAVL2, HERC2, IFIT3, MAP3K3, MTUS2, NTM
Column: Table_1.xlsx-Table_S6-Unnamed_9
Caption: Committee were followed (Dutta et al., 2019). The detailed sample information is provided in **Supplementary Table 1**  Click here for additional data file

Genes (155): ACSL3, ADAMTS4, AMBRA1, AMD1, AP1G1, AP1S2, ARNT2, ARSB, ATP1B1, ATP2A2, ATP5F1E, ATP5MC2, ATP6V0B, BACH1, BMPR2, CALN1, CAMSAP2, CCSER2, CDH2, CERS2, CLTA, CLTC, COX5B, COX7A2, CSRP1, CTSL, CUTA, CYRIB, DUSP16, EDF1, EEF1A1, EEIG1, EGLN3, ELF1, ERC2, FAU, FEZ1, FIS1, FNDC3A, FOXJ3, GAPDH, GK5, GNB1, GUK1, GXYLT2, HAPLN2, HCN2, HDAC4, HEG1, HIPK3, HSBP1, IFI27L2, IFIT3, IRAK2, ITM2B, LAMTOR4, LITAF, LMTK1, LSS, LTBP1, MAPK8IP1, MGAT3, MRFAP1, MTDH, MTMR10, MYL6, MYRF, NACC2, NCOA2, NFAT5, NFE2L2, NFIB, NIPA1, NSD1, NT5C3A, NXPE3, OST4, OTUD7B, P4HA1, PACS2, PAQR4, PARD3, PBX3, PCDH17, PFN1, PGRMC1, PHACTR1, PHF21A, PHPT1, PLD5, PLEKHA1, PLEKHH2, PPA1, PPIB, PPP1R14A, PSMD14, PTPN9, RAB6A, RABAC1, RAI14, RASSF2, RNASE1, ROCK1, RPL13, RPL19, RPL32, RPL35, RPL8, RPS16, RPS23, RPS27A, RTN1, S1PR5, SAMD9, SAR1B, SCD, SEC24B, SERF2, SH3BGRL3, SLC12A2, SLC35F3, SMIM14, SMURF1, SPG11, SPP1, SQLE, SS18, ST3GAL4, STAT2, STIM2, TANC1, TBCA, TECR, TMC7, TMEM117, TMSB4X, TRIR, TUBA1B, TUBB, TUBB4A, UBA52, UBE2E1, UBE2H, UBE2K, UBL3, UBR5, UPF3A, USP24, USP32, VGLL4, VPS13C, VXN, WASHC4, XPO6, YWHAE
Column: Table_1.xlsx-Table_S6-Unnamed_13
Caption: Committee were followed (Dutta et al., 2019). The detailed sample information is provided in **Supplementary Table 1**  Click here for additional data file

Genes (33): APLP2, APP, B4GALT6, DENND4C, DGKG, FBXO28, FUS, HIF1A, HSP90B1, HSPA5, IL1RAP, IL6ST, KCNIP1, LINC02210-CRHR1, MT1E, MT1M, MT2A, OXR1, PARP8, PLD5, PLEKHA2, PSAP, PUM1, RIMS2, RPL35, RPL41, RPS16, RPS8, SPRED1, TAOK1, TEAD1, UNC13A, ZNG1F
Column: Table_1.xlsx-Table_S6-Unnamed_17
Caption: Committee were followed (Dutta et al., 2019). The detailed sample information is provided in **Supplementary Table 1**  Click here for additional data file

Genes (61): AGBL4, AHCYL2, BAIAP3, C3, CARMIL1, CATSPERT, CBX4, CDC14A, CDH4, CHN1, CLIP4, CLTB, COX5B, CPQ, CSF1, DNAH7, EGLN3, EIF4G1, ENOSF1, ENPP2, FGGY, GABRB1, GBE1, GRAMD1B, GUK1, HSP90B1, INTU, LDLRAD4, LRRC37A2, MCF2L2, MED12L, MPC1, MT1M, NFKBIA, NTNG1, OPHN1, PFN1, PLCG1, PLP1, POFUT3, RBMS3, RFX3, RGS12, RGS16, SASH1, SEC61A1, SH3RF3, SLC30A10, SLC9B2, SNX29, SOCS3, SPP1, SSR3, STXBP5, SYT9, TEX9, TOGARAM2, TRIM9, TSHZ2, WDR17, ZFP36L2
Column: Table_1.xlsx-Table_S6-Unnamed_21
Caption: Committee were followed (Dutta et al., 2019). The detailed sample information is provided in **Supplementary Table 1**  Click here for additional data file

Paper: PMC9247150 (part 3 of 4)
